Source: Rummagene, which extracts columns of genes from supplementary tables. Genes are given as human symbols even where the study used another organism, and not in the table's order.

Genes (10): TLR1 TLR10 TLR2 TLR3 TLR4 TLR5 TLR6 TLR7 TLR8 TLR9
Column: cells-11-00139.nxml--Toll-Like_Receptor
Caption: A summary of TLRs, their dependent pathways, locations, and sample ligands is provided in **Table 4**  Toll-like receptors with their pathways, ligands, and localizationsTLR1TLR2TLR3TLR4TLR5TLR6TLR7TLR8TLR9TLR10

Paper: PMC8749975
